Paper: PMC3718617
Gene lists read by software from the paper's tables and supplementary files (Rummagene). Names were converted to human gene symbols, whatever the organism studied; row order is not kept.

Column: 1471-2164-14-421.nxml--Gene_Symbol
Caption: showed the association of four genes acting in the positive regulation of transcription (Table **3**)  Functional clustering associated with genes differentially expressed in Lawsonia-infected enterocytesClusteringPositive regulation of transcriptionTEF1SMARCC2SOX-9FHL2Mitotic cell cycle-associated genesCDK2RHOARHOBRRAGARPL24SKA2PSMA1Pro-apoptosis-related genesSLAM7C6C9PRDX1SSTTNFSF10VAV2Anti-apoptosis-related genesDAD1NME2PRNPPPP2CBTPT1ERBB3
Genes (22): RHOB, DAD1, TPT1, PPP2CB, USP7, NME2, RPL24, RHOA, TNFSF10, SMARCC2, SKA2, PSMA1, SST, VAV2, PRNP, C6, C9, ERBB3, CDK2, FHL2, RRAGA, PRDX1
